Paper: PMC2994823
Source: Rummagene, which extracts columns of genes from supplementary tables. Genes are given as human symbols even where the study used another organism, and not in the table's order.

Column: 1471-2407-10-618-S2.XLS-Tabelle2-Gene_Symbol
Caption: 1011 differentially expressed genes, 744 genes of which were up-regulated metastatic carcinomas whereas only **2**  Additional file 2excel data sheet, gene list of differentially expressed genes in metastatic CMT, selection criteria included fold-change >2 or <-2 and q < 0.001  Click here for file
Genes (950): AACS AATF ABCC11 ABCC5 ABHD12 ABHD5 ABI3BP ABRACL ABRAXAS1 ABT1 ACAT2 ACLY ACOT7 ACP1 ACSM3 ACTG2 ACTN1 ADA ADGRF5 ADPGK AFF4 AFG3L2 AGFG1 AGO2 AGPAT4 AHSA1 AKIRIN2 AKR7A2 ALDH16A1 ALG12 ALG8 ALOX12 ALPL AMN1 AMT AMY2A ANAPC10 ANKRA2 ANKRD37 ANP32E AP2B1 APBB3 APEX2 APOC3 APPBP2 APPL1 AQP8 ARFGAP1 ARG2 ARHGAP29 ARL2 ARL3 ARL5B ASB6 ASF1B ASL ATF1 ATF6 ATMIN ATP10D ATP2C1 ATP5PD ATP5PF ATXN7L3 AURKA AUTS2 B3GALT2 BACH1 BAZ1A BAZ2B BCL6 BCL9L BCLAF1 BID BIRC3 BIRC5 BLOC1S2 BLOC1S6 BMP6 BNIP2 BOLA2 BPNT1 BPTF BRD3 BRDT BUB3 C17orf75 CANX CAPN9 CASP6 CATSPER1 CBX5 CC2D2A CCDC117 CCDC50 CCDC8 CCDC93 CCN1 CCNA2 CCNB1 CCNB2 CCNE1 CCNL2 CCT8 CD300LF CDA CDC27 CDC37 CDC45 CDC5L CDC6 CDCA2 CDCA5 CDCA8 CDCP1 CENPA CENPC CENPH CENPK CENPP CENPT CEP170 CEP43 CEP44 CEP57 CEP72 CEP76 CETN3 CGREF1 CHAD CHAF1A CHAF1B CHCHD1 CHCHD4 CHD9 CHEK2 CHMP7 CHORDC1 CIRBP CKAP2 CLMP CLPB CMC1 CMTR1 CNIH4 CNN1 CNNM1 CNP CNTRL COA3 COCH COG1 COG6 COL16A1 COL2A1 COMMD2 COMMD6 COMMD8 COPB2 COPS7B COX5A CPAP CPNE1 CPNE2 CRCP CRLF3 CRYM CRYZ CSE1L CSPG5 CSTF2 CTSV CWC27 CYB5R4 CYP27A1 CYP51A1 DBNDD2 DCAF7 DCK DCLRE1B DCTN5 DCUN1D1 DDA1 DDOST DDX23 DDX27 DDX39A DDX47 DDX52 DEPDC1B DGCR6 DHFR DHRS7B DHX15 DHX9 DIAPH3 DIMT1 DKC1 DNAH10 DNAJA3 DNAJB5 DNAJC11 DNAJC18 DNAJC2 DNAJC3 DNAJC9 DNASE1L1 DNM1L DNMBP DNTTIP1 DNTTIP2 DOLK DPH3 DPH5 DPM1 DPY19L4 DRAM2 DSCC1 DST DTNA DTYMK DUSP11 DUSP12 DUSP14 DUSP19 DUSP3 DYNC1LI1 DYNC2H1 DYNC2I1 DYNLT1 DYRK1A ECT2 EEF1AKMT1 EEF2 EHHADH EIF1AX EIF2B2 EIF2S1 EIF4G3 EIF5B ELMOD3 ELOA EMC6 EMC8 EMILIN1 ENAH ENOPH1 ENY2 EPHB1 EPHB3 EPS8 ERBB4 ERBIN ERCC6L ERMP1 ERO1A ERP29 ESCO2 ESM1 ESPL1 ETFDH ETHE1 ETNK2 EWSR1 EXO1 EXOC5 EXOSC1 EXOSC4 F11 F2RL1 FAABTP FAAH FAM13B FAM174A FASTKD3 FBXO42 FBXO5 FBXW4 FEN1 FGFR1 FHOD3 FIP1L1 FKBP15 FKBP3 FNTB FOLH1 FRY FSD1L FST FUBP1 GABPA GADD45B GADD45GIP1 GALE GAR1 GATA3 GATC GDAP2 GEN1 GFER GFM1 GGCT GINS1 GINS2 GIT2 GKAP1 GLB1L GLCE GLOD4 GMNN GMPS GNB3 GOLGA3 GOLGB1 GOSR2 GOT1 GPATCH11 GPHA2 GPN2 GPR155 GPR180 GRPEL2 GRSF1 GSTT2 GTF2A2 GTF2H3 GTF2IRD2 GTSE1 H2AC20 H2AZ1 HADHA HARS1 HAS2 HAUS1 HAUS8 HBS1L HCCS HDDC3 HEPACAM2 HERC2 HERC3 HIBCH HJV HMGCR HMGN3 HNRNPA2B1 HNRNPDL HSCB HSPD1 HSPH1 HYAL2 IARS1 ICAM2 IER5L IFT172 IGF2R IKZF2 IL10RB ILF3 IMMT INCENP INTS6L INTS9 IQCF1 IRF1 ISCA1 ISG20 ISYNA1 ITGA4 ITGB1BP1 ITIH2 ITPA ITPKA JARID2 JMJD6 KAT2B KATNA1 KCNE3 KCTD1 KCTD20 KCTD5 KHDRBS1 KIF15 KIF18A KIF23 KIF5A KIFC1 KLHDC3 KLHL13 KMT2C KMT5B KNL1 KNSTRN KPNA4 KRT17 LARP4 LARS1 LAS1L LATS1 LBR LCP1 LDHA LETM1 LIMD2 LIN54 LIN9 LMAN2 LMAN2L LNPK LPCAT1 LRIG1 LRPPRC LRR1 LRRC1 LRRC45 LSM12 LSM14A LSM3 LSM4 LTB LTV1 LUC7L2 LXN LY6G5B MACROH2A1 MAD2L1 MAN1A2 MAN1B1 MASTL MATR3 MBTPS2 MCAT MCM10 MCM4 MCM5 MCM6 MED28 MED30 MELK MET METTL1 METTL16 METTL5 METTL6 MIA3 MICU1 MIER3 MIF4GD MIPEP MIS12 MIS18A MLEC MLLT10 MLX MMADHC MMP11 MOB3B MOGS MORN2 MPDZ MPHOSPH10 MPPED2 MRGBP MRPL13 MRPL24 MRPL3 MRPL30 MRPL33 MRPL35 MRPL39 MRPL40 MRPL41 MRPL47 MRPL57 MRPS16 MRPS34 MRRF MSI1 MTF2 MTHFD1 MTHFD1L MTHFD2 MYBL2 MYH11 MYH7B MYLK MYNN N4BP1 NAF1 NARF NARS2 NBEAL1 NBR1 NCAPG NCAPG2 NCAPH NCBP3 NCS1 NDC80 NDUFAB1 NDUFAF2 NECAP2 NEDD9 NEK10 NFIA NFYC NGDN NIPAL3 NIPSNAP1 NISCH NKTR NMB NME1 NMT1 NNT NOC4L NOL10 NOLC1 NPEPPS NPM1 NPR2 NR2C2AP NRAS NRP1 NRXN1 NSD2 NSD3 NSF NSMCE2 NSMCE4A NSRP1 NT5DC1 NTAN1 NTF3 NTMT1 NTRK2 NUDCD1 NUDCD2 NUDT1 NUDT5 NUF2 NUP35 NUP37 NUP43 NUP93 NUSAP1 NXF2 NXT1 OGA OGT OLFM2 OPA1 ORC6 ORMDL1 OSBPL9 OTUD6B P4HA1 P4HA3 PABPN1 PAICS PAM16 PARD3B PATJ PATZ1 PBK PCDHGC3 PCK2 PDCD10 PDCL PDE12 PDE6D PDIA6 PER1 PES1 PEX13 PFDN1 PFDN4 PFDN6 PGK1 PGP PGPEP1 PGS1 PHF21A PHYHD1 PIAS1 PIGO PIGU PIH1D2 PIK3CB PIK3R1 PISD PITPNB PITRM1 PIWIL4 PKIA PLCE1 PLGRKT PLK1 PLK4 PMEL PMPCA PNISR POC1A POFUT3 POLD3 POLE4 POLR1C POLR2A POLR2C POLR2D POLR3F POMGNT1 POP5 PPA1 PPID PPIH PPIL1 PPIL3 PPIL4 PPM1G PPP1R12B PPP2R1B PPP4R2 PRADC1 PRC1 PRELID1 PRELID2 PRKAA1 PRKCZ PRMT5 PRPF18 PRPF3 PRPF6 PRRX1 PRUNE1 PRXL2C PSMA1 PSMA2 PSMB3 PSMC3IP PSMD14 PSME3 PTCD2 PTK2 PTPN11 PTPN2 PUS1 PUS7L QPCT RAB10 RAB29 RABEPK RAD17 RAD21 RAD51 RAD51C RAE1 RAI14 RALA RANBP1 RAP1B RARS1 RASL12 RASSF1 RASSF4 RB1CC1 RBFOX2 RBL1 RBM17 RBM23 RBM25 RBM5 RBMS3 RBMX RBP4 RCOR3 RELL1 RETSAT RFC2 RFC3 RFXANK RIDA RIMS1 RNF139 RNF6 RNF7 RPA1 RPA2 RPAP3 RPE RPGR RPL22L1 RPL32 RPL37 RPN2 RPP14 RPS15A RPS19BP1 RPUSD3 RRM1 RRN3 RRP15 RSL1D1 RSRC1 RTCA RUSC1 S100A11 SAE1 SAMM50 SAP30BP SAR1B SASS6 SBDS SC5D SCCPDH SCGB1A1 SEC23B SEMA6D SERAC1 SERINC5 SERPINE1 SESN1 SETD2 SETDB2 SF3B5 SFT2D2 SFXN1 SGCA SGO1 SGTA SGTB SHCBP1 SHMT2 SIVA1 SKIC8 SKIL SLC16A3 SLC17A5 SLC19A1 SLC1A5 SLC22A4 SLC22A6 SLC23A2 SLC25A12 SLC25A16 SLC25A19 SLC25A32 SLC25A38 SLC26A6 SLC2A6 SLC30A6 SLC35A3 SLC35B1 SLC35E1 SLC39A8 SLC4A11 SLC4A1AP SLC6A5 SLTM SMARCA1 SMARCA2 SMC1A SMC5 SMS SNAPC4 SNRNP35 SNRPD3 SNRPE SNX10 SNX16 SNX7 SNX8 SNX9 SON SOX5 SOX6 SPAG16 SPAST SPATA1 SPC24 SPC25 SPDL1 SPIN1 SQLE SREK1IP1 SRFBP1 SRM SRRM2 SRSF5 SSB SSBP2 SSBP3 SSX2IP STAMBPL1 STARD4 STAT4 STIL STIP1 STK11 STK3 STK4 STRBP STT3B STX12 STYX STYXL1 SUGT1 SULT1E1 SYDE2 SYN3 SYNGR2 TAF11 TAF1A TARDBP TBC1D31 TBC1D8B TBX19 TCEAL3 TEC TENM2 TET2 TF TFB1M TFCP2 TFPI2 TFRC TGFBR3 TGM2 TGOLN2 THAP5 THOC6 THRB TIMM44 TIMM9 TK1 TMCO1 TMED1 TMEM120A TMEM126B TMEM165 TMEM181 TMEM209 TMEM33 TMEM41B TMEM52 TMPO TNFRSF1B TNFRSF21 TNIK TNNI2 TNPO3 TOMM34 TOPBP1 TOR1A TOR2A TPM1 TPRKB TPX2 TRAFD1 TRDN TREM1 TRIM58 TRMT10A TRMT6 TSC22D4 TSG101 TSHZ2 TSLIG1 TSN TSPAN14 TSPAN17 TSPAN4 TTC13 TTC14 TTF1 TTK TUBA3E TXNL4A TXNRD1 TYMS TYW1 TYW2 UAP1 UBAP2L UBE2G2 UBE2J1 UBE2N UBE2S UBE2T UBE2V1 UBFD1 UBXN2B UCHL3 UCK1 UFM1 UGGT1 UHRF1 UNC93A UNG UQCC1 USP12 USP24 USP25 USP39 USP4 USP6NL USPL1 UST UTP6 UXT VAMP2 VPS26C VRK1 VSIR VTA1 WDR26 WDR43 WDR46 WDR82 WDR90 WNK1 WWP2 YARS2 YEATS4 YES1 YIPF4 YTHDC2 YWHAG YWHAQ ZBED4 ZBTB16 ZBTB20 ZC3H14 ZCCHC17 ZDHHC12 ZFP90 ZMAT2 ZMAT5 ZMYM1 ZNF280C ZNF367 ZNF462 ZNF532 ZNF593 ZNF740 ZNG1B ZNHIT3 ZRANB2 ZUP1 ZW10

Column: 1471-2407-10-618.nxml--Human_genes_of_the_70_prognostic_gene_profile
Caption: 34 of the 70 genes are present on the canine gene array but 23 (6**8**)  Identification of canine genes in the expression profile of metastatic CMT homologous or similar to the 70-gene prognostic signature for human breast cancerAP2B1-CENPADCKDIAPH3ECT2ESM1LPCAT1MCM6MELKNDC80ORC6LPRC1
Genes (36): AP2B1 CCNE2 CDC42BPA CENPA COL4A2 DCK DIAPH3 ECI2 ECT2 EGLN1 ESM1 EXT1 FGF18 FLT1 GMPS GNAZ IGFBP5 LPCAT1 MCM6 MELK MMP9 MS4A7 NDC80 NMU ORC6 OXCT1 PLAAT1 PRC1 RAB6B RFC4 SCUBE2 SERF1A SLC2A3 STK32B TGFB3 UCHL5

Column: 1471-2407-10-618.nxml--Homologous_genes_expressed_in_metastatic_canine_tumors
Genes (12): AP2B1 CENPA DCK DIAPH3 ECT2 ESM1 LPCAT1 MCM6 MELK NDC80 ORC6 PRC1
